Paper: PMC3737531
Source: Rummagene, which extracts columns of genes from supplementary tables. Genes are given as human symbols even where the study used another organism, and not in the table's order.

Column: supp_gkt414_nar-00201-r-2013-File004.xlsx-Supplementary_Table_S1-Gene_Symbol1
Caption: Supplementary Data
Genes (305): ABCC3, ACSL3, ACVR1C, ADAMTS5, ADARB2, AGPAT5, AGPS, AHNAK, AJUBA, AKAP12, AKAP7, ALG10B, AMOTL1, ANKH, ANP32E, APP, AQP3, AQR, ARHGAP5, ARPP19, ASPH, ATG2B, ATG3, ATG5, ATP2B1, ATP2B4, ATP8B2, B3GLCT, BCLAF1, BDH2, BMPR2, BPTF, BRWD1, BTN3A3, C14orf132, C4orf46, CA5B, CAV1, CCBE1, CD109, CD36, CD44, CDC14A, CDC50A, CDH6, CDKL1, CDKN2C, CFL2, CLEC4A, CLOCK, CLSPN, CLU, CNOT2, COL12A1, COL3A1, COL4A4, COL5A1, COMMD2, CREB1, CTNND1, CUL2, CXXC5, CYLD, CYRIB, DBT, DCAF10, DCLK1, DCN, DCP2, DEPDC1, DIO2, DKK3, DNAJC15, DPY19L4, DSC3, DSEL, EEF1A1, EEF2K, EFEMP1, EFHD2, ENAH, ENY2, EPB41L4A, EPPK1, ERO1B, ETS1, EXOC5, F2RL2, FBLN1, FBN1, FGF2, FYN, G3BP1, GBP1, GLRA3, GMFB, GOPC, GOSR1, GPER1, GPM6B, GPR180, GPR26, GPR85, GSE1, GSTCD, H2AZ2, H4C8, HAUS6, HELZ, HNMT, HNRNPDL, HNRNPH3, HNRNPUL2, HOOK1, IFT80, IPO8, IPO9, IQGAP3, IREB2, IRS1, JKAMP, KCTD12, KIAA1143, KLHL24, KPNA3, LANCL1, LEPR, LEPROTL1, LIFR, LIX1, LMBR1, LPCAT2, LRATD1, LRP12, MACROH2A1, MAP1B, MAP2K6, MAPKAP1, MARCKS, MBNL3, MCAM, MDFIC, METTL9, MGAT2, MIB1, MKLN1, MLLT10, MOB3B, MOG, MPP7, MRC2, MTMR2, MYLK3, MYT1L, N4BP2, NAA50, NASP, NDFIP2, NEBL, NEGR1, NFATC4, NMT1, NPR3, NR3C1, NREP, NSG1, NUCKS1, OSBPL8, PAFAH1B1, PAIP1, PALS1, PAPLN, PAPOLA, PAPOLG, PARD3B, PARP8, PBRM1, PCDH7, PCGF3, PCMTD1, PDCD6IP, PDS5B, PEX5L, PGM3, PGRMC2, PIEZO2, PIGM, PM20D2, PPM1A, PPP1CB, PPP1R2, PPP6C, PRKACB, PRKCB, PROM2, PROSER2, PRRG4, PRSS23, PSG3, PTBP3, PTCH1, PTER, RAB22A, RAD54B, RANBP2, RAP2C, RARRES1, RBMS3, REEP5, RETREG2, RNF141, RPL22, RPRD1A, RPS6KA3, RPS6KB1, RRP15, RTN2, RUFY1, S1PR3, SAMD9, SCARA3, SCN1A, SCN8A, SEC24A, SEC63, SEMA5A, SEPHS1, SERBP1, SERP1, SERPINB13, SETBP1, SFXN3, SGTB, SH3KBP1, SH3PXD2A, SIN3A, SLC16A7, SLC1A2, SLC4A7, SLC5A3, SLCO3A1, SLITRK6, SMAD9, SMC6, SMU1, SNCA, SNTB2, SNX13, SPART, SRD5A3, SREK1, SRI, STK17B, STRN, SUB1, SYTL5, TAGLN, TAP2, TCF4, TCF7, THBS1, TIA1, TIMP2, TLK2, TM7SF3, TMED10, TMEM64, TMEM67, TMEM70, TMTC1, TNS1, TOR1AIP2, TPM1, TPR, TRIM13, TRO, TRUB1, TSC22D1, TSHZ2, UBASH3B, UBE2I, UBE2L3, UBE2R2, USP13, VAPB, VGLL3, VTA1, WDFY1, WDR35, WDR36, WFDC9, WIPF1, WLS, WNT5A, WNT6, YAP1, ZBTB24, ZBTB44, ZDHHC20, ZEB2, ZFX, ZMYM3, ZNF148, ZNF532, ZNF614

Column: supp_gkt414_nar-00201-r-2013-File004.xlsx-Supplementary_Table_S2-Gene_Symbol1
Caption: Supplementary Data
Genes (184): AAK1, ABHD2, ADPRHL1, AKAP14, AKT2, AKT3, ALK, ANGPTL4, ANKRD12, ANTXR2, ARHGEF7, ARL4C, ARRB1, ASPNAT, ATF3, BANK1, BCL7A, BNIPL, BZW1, C19orf12, CAB39L, CACNA1C, CACNA1E, CADM2, CASZ1, CBL, CCSAP, CD209, CD22, CD28, CDC25A, CEP57L1, CHDH, CLCN5, CLEC2B, CPEB1, CREM, CSPG5, CTSB, CYP26B1, CYP3A4, DCTN2, DDHD1, DGKE, DHRS9, DUSP4, DUSP6, DUSP7, EFHC2, ENTPD7, EPB41L4B, EPHA7, EPOR, EZH1, FST, FYB1, FZD8, GAPVD1, GATM, GLIS3, GLRB, GNS, GPR107, GPR153, GRK3, GYG2, HES1, HIPK2, HIVEP3, HOOK3, ICA1, ICA1L, IDH2, IDS, IGSF3, IL1B, IMPG2, INPP4A, INSR, ITGA2, ITIH4, JAG1, KCNA1, KCNQ4, KDM6B, KLHL31, KYNU, LDLR, LGALS8, LHX2, LMLN, LRP3, MAFF, MAFK, MAPK11, MDM2, MEAK7, MGAT5, MICAL2, MIGA1, MOSMO, MOXD1, MROH2B, MTF1, MYEF2, NADK, NCS1, NHLH2, NHLRC3, NR6A1, ONECUT2, OTUD4, PAPPA, PCGF5, PCYT2, PDE10A, PDE11A, PDE4A, PFKFB4, PGPEP1, PHF7, PHIP, PHKG2, PHLDA1, PIERCE1, PILRA, PPIF, PPM1F, PPP1R3E, PPP1R9A, PPP2R1B, PRKAG2, PRKCA, PRKCE, PRKX, PSME3, PTPN21, RAPGEF1, RAPH1, RFFL, RHOQ, RIPK2, RNASEH2B, RNF125, RNF14, RRAGD, SERPINE1, SGSM1, SIGLEC8, SLC39A8, SLC4A7, SLC60A1, SLC7A11, SLC8A1, SLC9A7, SOWAHC, SOX17, STC2, STK10, STMN3, TADA2B, TAOK2, TATDN3, TGOLN2, THEMIS2, TMEM107, TNFRSF10B, TNFRSF25, TNFSF11, TNFSF15, TRDN, TTC9, UBE3B, ULK2, URM1, USP2, USP31, VEGFA, WWP2, YIPF6, ZIK1, ZNF275, ZNF704, ZNF763

Column: supp_gkt414_nar-00201-r-2013-File004.xlsx-Supplementary_Table_S3-Gene_Symbol1
Caption: Supplementary Data
Genes (1370): AASDHPPT, ABHD13, ABI2, ACADSB, ACAP2, ACER3, ACOX1, ACP1, ACSL3, ADAM10, ADAM12, ADAM21, ADAM22, ADAMTS5, ADARB1, ADARB2, ADGRL1, ADH1B, ADH5, ADO, AFF4, AGFG1, AGGF1, AGK, AGO4, AGPAT5, AGPS, AHCTF1, AHCYL2, AIMP1, AKAP12, AKAP5, ALCAM, ALDH5A1, ALG10B, ALG9, ALKBH1, ALS2CL, AMD1, AMOTL1, ANAPC1, ANAPC10, ANAPC16, ANGEL2, ANGPT2, ANKFY1, ANKH, ANKRD13C, ANKRD26, ANKRD50, ANP32E, ANXA4, AP4S1, APAF1, APBB2, APH1B, APLP2, APOOL, APPBP2, APPL1, AQP3, AQP6, AQR, ARF6, ARFGEF2, ARHGAP32, ARHGAP35, ARHGAP5, ARHGEF12, ARHGEF26, ARID2, ARID5B, ARIH1, ARIH2, ARK2N, ARL1, ARL4C, ARL5A, ARLN, ARMC10, ARMC8, ARPC5L, ARPP19, ARSB, ASAP3, ASF1A, ASPH, ASXL1, ATAD2, ATF1, ATF2, ATF6, ATG10, ATG12, ATG2B, ATG5, ATP2B1, ATP2B4, ATP5MC3, ATP5MG, ATP6V0A2, ATP6V1C1, ATP8A1, ATP8B1, ATP8B2, ATRX, ATXN1L, ATXN7, AXIN2, AZIN1, B3GALNT2, B3GLCT, BAG1, BAG4, BBX, BCAP29, BCL11B, BCL2L11, BCLAF1, BDH2, BDNF, BLOC1S6, BMPR2, BNC2, BNIP3L, BPTF, BRAP, BRMS1L, BTF3L4, BTN3A3, BTRC, C11orf58, C18orf54, C19orf12, C1GALT1, C1RL, C21orf91, C3orf38, C4orf46, C5orf24, C6orf120, C6orf89, CA12, CA5B, CAAP1, CACYBP, CADM1, CALD1, CALM1, CAMSAP1, CAMSAP2, CAPRIN1, CASK, CASP9, CAV1, CAV2, CAVIN2, CBFB, CBLL1, CBR4, CCDC125, CCDC47, CCDC50, CCNB1, CCNL2, CCNT2, CCNY, CCNYL1, CCT6A, CD109, CD164, CD24, CD36, CD44, CD47, CD59, CDC14B, CDC27, CDC42, CDC42EP3, CDC50A, CDC73, CDK12, CDK13, CDK17, CDKN1C, CDS2, CDYL, CEBPG, CENPF, CENPU, CEP126, CEP20, CEP350, CEP41, CEP44, CEP57, CFL2, CGGBP1, CHD1, CHD6, CHD9, CHEK1, CHM, CHML, CHMP2B, CHMP4B, CHN2, CHTOP, CIAO1, CIP2A, CISD2, CLASP2, CLCN3, CLCN5, CLEC2D, CLINT1, CLK4, CLOCK, CMPK1, CNBP, CNOT6, CNOT6L, CNOT7, CNOT8, CNTLN, COA5, COL12A1, COL3A1, COL4A1, COL4A4, COL5A1, COL5A2, COMMD2, COPS2, COPS8, CORO1C, COX20, CPD, CPM, CPNE3, CPPED1, CPS1, CPSF6, CREB1, CREM, CRIM1, CRLS1, CRTAP, CSE1L, CSNK1D, CSNK1G3, CSPP1, CTAG2, CTBP2, CTBS, CTDSPL, CTPS2, CTTNBP2NL, CUL2, CUL3, CUL4A, CUL4B, CUL5, CUX1, CXADR, CXXC5, CXorf38, CYB5B, CYBRD1, CYCS, CYLD, CYRIB, DAB2, DAZAP1, DBT, DCAF10, DCAF13, DCAF16, DCAF17, DCAF5, DCLRE1B, DCN, DCUN1D1, DDX18, DDX3X, DDX46, DDX5, DEGS1, DENND1B, DENND5B, DENR, DEPDC1, DERL1, DESI2, DHFR, DICER1, DKK3, DLG3, DMD, DNAJC15, DNAJC18, DNAJC19, DNAJC21, DNAJC6, DNAL1, DNM1L, DORIP1, DPH5, DPY19L1, DPY19L4, DSC2, DSC3, DSEL, DST, DTWD1, DUSP16, DUT, DVL3, DYNC1LI2, ECHDC1, EEA1, EEF1A1, EFCAB14, EFNA5, EFNB2, EHF, EIF2S1, EIF2S2, EIF3J, EIF4E, EIF5, EIF5A2, ELAVL1, ELF2, ELF3, ELK4, ELL2, ELMOD2, ELOA, ELOC, ELP1, EMC8, EML1, EML4, EMP2, EMSY, ENAH, ENOX2, ENPP1, ENTPD4, ENY2, EP400, EPB41L3, EPB41L4A, EPB41L4B, EPB41L5, EPG5, EPHB2, EPPK1, EPS15, ERAP1, ERCC6, ERG, ERMP1, ERO1B, ESYT2, ESYT3, ETF1, ETNK1, ETS1, ETS2, EVC, EXOC2, EXOC5, EYA4, F11R, FAABTP, FABP3, FAM107B, FAM114A1, FAM117B, FAM124A, FAM133A, FAM199X, FAM76A, FANCF, FANCM, FAR1, FBN1, FBXO32, FBXO9, FBXW2, FDX1, FECH, FERRY3, FGD4, FGD6, FGF2, FGFR1OP2, FGFR2, FGFR3, FKBP14, FKBP7, FLRT2, FLVCR1, FNDC3A, FNDC3B, FOXN3, FOXP1, FPGT, FRA10AC1, FTH1, FUT9, FXR1, FYN, FZD3, FZD5, G2E3, G3BP2, GAB1, GABPA, GALNT1, GALNT7, GAREM1, GATAD2A, GATC, GCLC, GCLM, GFM1, GFPT1, GHITM, GID8, GIGYF2, GJC1, GK, GLCCI1, GLG1, GLS, GMFB, GNA12, GNAI1, GNAI3, GNB1, GNG12, GNL3L, GOLGA7, GOLT1B, GOPC, GOSR1, GPAM, GPBP1, GPD2, GPLD1, GPM6B, GPR155, GPR161, GPR180, GPR37, GPX8, GRB10, GRPEL2, GRSF1, GSE1, GSPT1, GTF2A1, GTF2H1, GTF3C3, GTPBP10, GUCY1A2, H2AJ, H2AZ2, H3-3B, HABP4, HADH, HAUS5, HAUS6, HCCS, HCFC2, HDAC4, HDDC2, HEG1, HELZ, HIGD1A, HIP1, HIVEP2, HMG20B, HMGCS1, HMGN4, HNMT, HNRNPA1, HNRNPC, HNRNPDL, HNRNPH3, HNRNPK, HNRNPU, HNRNPUL2, HOOK1, HOOK3, HOXD10, HS2ST1, HSD17B6, HSDL2, HSPA13, HTT, HYCC1, IDS, IFIT5, IFNAR1, IFRD1, IFT54, IFT80, IGF1R, IGIP, IKBIP, IKBKB, IL13RA1, IMPACT, ING1, INPP4A, INTS6, INTS7, IPO5, IPO8, IPO9, IREB2, IRF2BP2, IRS1, ISCA1, ITCH, ITM2B, ITPR1, ITPR2, IVNS1ABP, JAZF1, JKAMP, JMY, JPT1, KAT6A, KATNBL1, KCMF1, KCNG3, KCTD10, KCTD12, KCTD15, KDM2A, KDM5A, KDM5C, KDM6A, KDSR, KIAA0232, KIAA0930, KIAA1143, KIAA1549, KIF13A, KIF1B, KIF3A, KLF11, KLF12, KLF3, KLF5, KLHDC1, KLHDC10, KLHL23, KLHL24, KLHL42, KLHL5, KLHL9, KMT2A, KPNA3, KRCC1, KRIT1, KRR1, LAMC1, LAMP2, LAMTOR3, LANCL1, LANCL2, LARP4, LARP4B, LEPR, LEPROTL1, LGALSL, LIMCH1, LIMK2, LIMS1, LIN7C, LMAN1, LMBR1, LMO4, LNPK, LOX, LPCAT2, LPGAT1, LPP, LRP12, LRP8, LRPPRC, LRRC8C, LSM5, LSM8, LUC7L2, LYPD6, LYPLAL1, MACF1, MACO1, MAF, MAGI1, MAN1A1, MAP3K2, MAP3K7, MAP4K4, MAP4K5, MAPK9, MAPKAP1, MAPRE2, MARCKS, MARK1, MATR3, MAU2, MBLAC2, MBNL3, MBP, MCC, MCCC2, MCM10, MCM6, MCMBP, MCOLN2, MCUR1, MDFIC, MDM4, MED13, MED14, MED17, MED4, MESD, METAP2, METTL13, METTL15, METTL4, METTL8, METTL9, MFAP3L, MFAP5, MFF, MGAT2, MGLL, MIB1, MIER3, MIMS1, MINDY3, MITF, MKLN1, MLF1, MLLT10, MMAA, MMP28, MMRN2, MMUT, MOB3B, MOB4, MPZL1, MPZL2, MR1, MRC2, MREG, MRI1, MRPL19, MRPL30, MSRB3, MTARC2, MTCH2, MTF2, MTMR12, MTMR9, MTUS2, MYCBP, MYLK3, MYNN, MYO10, MYO1B, MYO5A, MYSM1, MYT1L, N4BP1, NAA25, NAB1, NAB2, NABP1, NACC2, NADK2, NAMPT, NAP1L1, NAPEPLD, NAPG, NASP, NCBP2, NCBP3, NCOA3, NDC1, NDFIP1, NDFIP2, NDUFAF7, NDUFS1, NEBL, NECTIN2, NEDD1, NEDD4L, NEDD9, NEO1, NET1, NFATC2, NFATC2IP, NFYB, NHSL1, NIN, NIPAL3, NIPBL, NLK, NLN, NNT, NOLC1, NOM1, NPHP3, NPR3, NQO1, NR1D2, NR2C1, NR2C2, NR3C1, NR4A3, NRAS, NRG2, NSD2, NSL1, NUCKS1, NUDCD1, NUDT16, NUDT21, NUMB, NUP50, ODR4, OGT, OPA1, OPTN, OSBPL3, OSBPL8, OSER1, OSTM1, OTULIN, OTULINL, OXR1, PABIR2, PACS2, PAFAH1B1, PAIP1, PAK1, PAK2, PALLD, PAPOLA, PAPSS2, PAQR5, PAQR8, PARD3, PARP8, PARVA, PBLD, PBRM1, PBX1, PCGF3, PCGF5, PCLAF, PCM1, PCMT1, PCMTD1, PCNP, PCNX1, PDCD2, PDCD4, PDCD6IP, PDE3B, PDE4D, PDE5A, PDE7A, PDE7B, PDE8A, PDE8B, PDGFA, PDHA1, PDIA3, PDK3, PDLIM5, PDS5B, PEX13, PEX2, PEX3, PEX5L, PFDN4, PFKFB2, PGAP1, PGCKA1, PGGT1B, PGM2, PGM2L1, PGM3, PGRMC2, PHACTR2, PHAX, PHC3, PHF20, PHF20L1, PHKA1, PHKB, PHLDA1, PIAS2, PIGG, PIGK, PIGM, PIGN, PIK3R1, PIP4K2A, PITPNA, PKNOX1, PLA2G12A, PLAA, PLD1, PLEKHA1, PLRG1, PLXNA2, PM20D2, PMEPA1, PNMA2, PNN, POLI, POLR1B, POLR3E, POMP, PPARA, PPHLN1, PPIA, PPM1A, PPM1D, PPP1CB, PPP1R2, PPP1R3D, PPP1R9A, PPP2R2A, PPP2R5E, PPP3CA, PPP6C, PRDM1, PREPL, PRKAA1, PRKAA2, PRKAR1A, PRKCI, PRKD3, PROSER1, PROSER2, PRP4K, PRRG4, PRSS23, PSEN1, PSG9, PSMA2, PSMA5, PSMC2, PSME3IP1, PTBP2, PTBP3, PTCD3, PTCH1, PTER, PTGFRN, PTGR3, PTGS1, PTGS2, PTP4A1, PTP4A2, PTPN21, PTPN4, PTPRB, PTPRM, PURA, PVR, PXDN, QKI, QRSL1, QSER1, RAB10, RAB11A, RAB14, RAB18, RAB22A, RAB27A, RAB27B, RAB2A, RAB31, RAB3D, RAB3GAP1, RAB3GAP2, RAB43, RAB4A, RAB8B, RABGGTB, RABIF, RABL3, RAC1, RAD54B, RALGPS2, RANBP2, RAP2B, RAP2C, RAPGEF6, RARRES1, RASAL2, RASSF5, RASSF8, RBFOX2, RBM17, RBM18, RBM8A, RBMS1, RBMS3, RBPJ, RCAN3, RCHY1, RCOR3, RDH10, RECQL, REEP3, REEP5, RELCH, REPS2, RETREG2, RFC1, RFC3, RFLNB, RFX7, RHAG, RHBDD1, RHEB, RHOBTB3, RHOQ, RHOT1, RICTOR, RIF1, RIGI, RIMKLB, RIOK2, RIOK3, RIOX2, RIPK2, RIT1, RLIG1, RNASEH1, RNASEL, RNF135, RNF138, RNF141, RNF144B, RNF170, RNF41, RNGTT, RNMT, RO60, RORA, RPL13, RPL22, RPL27A, RPL37, RPP30, RPRD1A, RPS23, RPS6KA3, RPS6KB1, RRAS2, RRM2, RRP15, RSBN1, RSU1, RTF1, RUNDC3B, RUNX1, RXYLT1, RYBP, RYR2, S1PR5, SAMD8, SAP18, SAP30L, SAR1A, SAR1B, SARM1, SAV1, SCAF11, SCAI, SCAMP1, SCARA5, SCARB2, SCD, SDC1, SDC2, SDC3, SDE2, SEC22A, SEC22C, SEC23B, SEC23IP, SEC24A, SEC62, SEC63, SEL1L, SEMA3F, SEMA5A, SEMA6D, SENP1, SENP6, SEPHS1, SEPSECS, SERBP1, SERP1, SESTD1, SET, SF3A1, SFMBT1, SGCB, SGMS2, SGTB, SH3GLB1, SH3KBP1, SH3RF1, SHC3, SHROOM3, SIK1, SIN3A, SIRT5, SKA2, SKAP2, SKIL, SKP1, SLAIN2, SLC11A2, SLC12A2, SLC16A6, SLC16A7, SLC1A2, SLC23A2, SLC25A12, SLC25A16, SLC25A27, SLC25A29, SLC25A36, SLC2A13, SLC30A5, SLC30A7, SLC31A1, SLC35A3, SLC35D1, SLC38A1, SLC41A2, SLC4A7, SLC5A3, SLC60A2, SLC7A11, SLCO3A1, SLU7, SMAD2, SMAD4, SMAD5, SMAD9, SMARCA5, SMARCE1, SMC4, SMC6, SMCHD1, SMU1, SMURF1, SNAP29, SNCA, SNRNP48, SNRPD1, SNRPE, SNTB2, SNU13, SNX13, SNX16, SNX4, SNX5, SOAT1, SOCS3, SOCS5, SOCS6, SORL1, SOS2, SOX6, SOX7, SPAG9, SPART, SPAST, SPATA2, SPCS3, SPIN3, SPRED1, SPRYD7, SPTLC1, SPTLC2, SPTSSA, SPTY2D1, SREK1, SREK1IP1, SRI, SRP72, SRPK2, SRSF1, SRSF10, SRSF3, SRSF6, SRSF7, SRSF8, SS18, SSR1, SSR3, SSX2IP, ST13, ST14, STAG2, STAM2, STAT5B, STEAP4, STK17A, STK17B, STK38L, STK4, STMP1, STRN, STS, STX12, STX17, STX6, STX7, STXBP4, STXBP5, STYX, SUB1, SUMO1, SUPT7L, SUV39H2, SYNCRIP, SYNJ1, SYNJ2, SYNJ2BP, SYNRG, TAB3, TACC1, TAF4, TAGLN, TAP2, TAPT1, TBC1D12, TBC1D15, TBC1D30, TBC1D4, TBC1D8B, TBC1D9, TBL1XR1, TBX1, TBX3, TCP1, TDP1, TDRP, TEAD1, TENT4B, TEP1, TFAM, TFAP2A, TFCP2, TFDP2, TFPI, TGFB2, TGFBR1, TGFBR3, THAP6, THNSL1, THRB, TIA1, TIAL1, TIMM17A, TIMP2, TIMP3, TINCR, TIPRL, TLCD4, TLCD5, TLE3, TLE4, TLK1, TM2D3, TM7SF3, TM9SF3, TMCC1, TMED10, TMED5, TMEFF1, TMEM106B, TMEM107, TMEM167A, TMEM182, TMEM237, TMEM245, TMEM248, TMEM33, TMEM64, TMEM65, TMEM70, TMEM87B, TMF1, TMPO, TMTC1, TNFRSF10B, TNKS2, TNPO1, TNRC6B, TNS1, TOMM20, TP53RK, TP73, TPCN2, TPD52, TPM3, TPPP, TPR, TRAPPC10, TRAPPC11, TRERF1, TRIM13, TRIM33, TRIM45, TRIM5, TRIP11, TRMT10A, TRMT1L, TRMT9B, TRPC1, TRPM6, TRPM7, TRPS1, TSC22D1, TSFM, TSN, TSPAN6, TSPYL1, TTC17, TTC39C, TTPAL, TUG1, TWSG1, TXLNG, TYW5, U2SURP, UBA5, UBASH3B, UBE2B, UBE2D2, UBE2G1, UBE2H, UBE2I, UBE2J1, UBE2K, UBE2L3, UBE2N, UBE2Q1, UBE2R2, UBE2W, UBFD1, UBL3, UBQLN1, UBR1, UBR3, UBTD2, UCK2, UFM1, UGGT1, UQCRB, URB1, URI1, USP13, USP14, USP15, USP25, USP3, USP30, USP31, USP32, USP47, USP53, USP7, USP9X, UTP15, UTP23, UXS1, VAMP4, VANGL1, VAPA, VAPB, VEZF1, VEZT, VGLL3, VIRMA, VMA21, VPS13D, VPS37A, VPS54, VTA1, WAC, WAPL, WASL, WDFY1, WDFY3, WDHD1, WDR1, WDR35, WDR36, WDR5, WDR76, WIPF1, WWC2, WWTR1, XPO4, XRN1, YAF2, YAP1, YIPF5, YIPF6, YME1L1, YPEL1, YTHDC2, YTHDF3, YWHAB, YWHAZ, ZBTB21, ZBTB44, ZC2HC1A, ZCCHC10, ZCCHC8, ZDHHC20, ZDHHC21, ZFHX3, ZFR, ZFX, ZMAT3, ZMYM2, ZMYM3, ZMYM4, ZNF10, ZNF148, ZNF200, ZNF230, ZNF236, ZNF268, ZNF320, ZNF507, ZNF532, ZNF592, ZNF614, ZNF706, ZNF91, ZRANB2, ZSCAN25

Column: supp_gkt414_nar-00201-r-2013-File004.xlsx-Supplementary_Table_S4-Gene_Symbol1
Caption: Supplementary Data
Genes (562): ABCE1, ABHD10, ABHD2, ABI2, ACLY, ACP1, ADNP2, ADSL, AGMAT, AGPAT3, AGTR1, AKT2, AKT3, ANGPTL4, ANKEF1, ANKRD12, AP5M1, APLP2, AQP4, ARF3, ARHGEF12, ARHGEF7, ARID5B, ARK2N, ARL8B, ARNT, ARPP19, ASAP1, ASPH, ASPHD2, ATF3, ATMIN, ATP2C1, ATP6V0D2, ATP6V1G1, ATP7A, ATRNL1, B3GNT2, B4GALT1, BAG4, BAIAP2L1, BCL2L11, BCL2L15, BIN1, BLTP3B, BMAL2, BNIPL, BRAP, BRWD3, BTG1, BZW1, C10orf88, C1S, CA1, CAB39L, CACNA1E, CACNG6, CADM1, CADM2, CALM3, CALU, CAMSAP2, CAPRIN1, CASP2, CBX3, CCDC126, CCDC136, CCDC152, CCDC169, CCDC82, CCNY, CCSAP, CCSER2, CD164, CD209, CD22, CD28, CD44, CD46, CD47, CDC16, CDC27, CDC42SE1, CDC42SE2, CDS2, CELF1, CEP43, CEP76, CHD2, CHEK1, CHKA, CKLF, CLCN3, CLEC4A, CLIC4, CNOT8, CNST, CNTN1, COQ3, CPEB1, CPT1A, CREB1, CREBRF, CREBZF, CREM, CRIPT, CSPG5, CSPP1, CUL4B, CXADR, CYLD, CYP39A1, CYTH4, DCAF1, DCAF10, DCAF7, DCAF8, DCTD, DCTN5, DCUN1D1, DDHD1, DDX3X, DENND3, DERL1, DESI2, DHPS, DIP2A, DLX2, DMAC2L, DNAAF1, DNAJB1, DNAJC3, DOCK9, DPY19L1, DPYD, DR1, DRD2, DST, DUSP19, DUSP3, DUSP4, DUSP6, DUSP7, ECHDC1, ECPAS, EFHC2, EGLN1, EHD1, EHD2, EIF5, ELF5, ELL, ENPP2, EPB41, EPB41L4A, EPHA7, ERG, ERI2, ESRRG, ETFBKMT, ETFDH, ETNK1, ETV5, EZH1, FAABTP, FAM76B, FAXDC2, FCRL4, FERMT2, FGF18, FKBP1A, FKBP3, FLNB, FNDC3B, FOSL2, FRS2, FXR1, FYB1, FZD7, FZD8, FZR1, G2E3, GABBR2, GAD1, GALNT15, GATM, GFPT1, GHITM, GLE1, GNA13, GNB1, GNG4, GNS, GOLGA1, GOPC, GOSR2, GOT1L1, GPR26, GPSM2, GRK3, GTPBP8, GUCA1A, GULP1, HACD3, HAUS2, HCN4, HDAC2, HDAC8, HDGFL3, HINT1, HIPK1, HIPK2, HMGA2, HNRNPH3, HOOK3, ICA1L, IDE, IDS, IFT38, IL13RA1, IL15, IL17RB, IMPG2, ING1, INPP4A, INPP5F, INSIG1, ISCA1, ITCH, ITIH4, JUN, KAT6B, KBTBD2, KCNJ15, KDM4B, KDM5B, KDM6A, KIAA0586, KIRREL1, KLF3, KLF6, KLHDC10, KLHL24, KLHL27, KLHL7, KMT5A, KPNA1, LACC1, LACTB, LAPTM5, LARP4B, LDLR, LEPR, LGALS8, LILRA1, LIMCH1, LONP2, LPAR2, LPP, LRP12, LRP6, LSM14B, LYLDT1, MAFF, MAFG, MAGI1, MALT1, MAOA, MAP1LC3B, MAP2K4, MAP2K7, MAP7, MAPK1, MAPK14, MAPKAP1, MAPKAPK2, MAPRE1, MATR3, MBNL2, MCM5, ME1, ME2, MED26, MET, MEX3C, MIEF1, MKI67, MMP16, MOG, MPZL1, MROH2B, MRPL4, MTO1, MYEF2, MYLIP, NADK, NAPEPLD, NATD1, NBN, NCAPG, NCOA1, NDFIP1, NDFIP2, NDUFB2, NEDD4L, NEMP1, NF2, NIN, NIPBL, NLN, NMT1, NOL9, NONO, NOTCH2, NPAS3, NR6A1, NRIP1, NSD2, NSFL1C, NUP214, NUP50, NUP98, OGA, ONECUT2, OR2H2, OTUD4, PACS2, PADI1, PAK2, PAPOLA, PARD6B, PARVA, PARVB, PATL1, PDE4C, PDE4D, PDK3, PDLIM5, PDS5A, PGPEP1, PGRMC1, PHF19, PHF7, PHKB, PHLDA1, PI3, PILRA, PKNOX1, PLD1, PLEKHF2, PLN, PLXNA1, PPARGC1B, PPDPF, PPFIA1, PPP2R1B, PPP6C, PREPL, PRF1, PRKAA2, PRKAG2, PRKCA, PRMT5, PRRC1, PRUNE1, PSME4, PSMG4, PTGDR, PTGDR2, PTP4A1, PTPN11, PTPN21, PTPRF, PTPRM, RAB22A, RAB27A, RAB2A, RAD1, RAMAC, RANBP2, RAP2B, RASAL2, RBM33, RBMS1, RBMS2, RBPJ, RC3H2, RCHY1, RDH10, RERE, RFFL, RGMB, RGS7, RIMS4, RIOK3, RMND5A, RNF187, RNGTT, RORA, RPL10, RPS6KB1, RRP1, RRP1B, RSAD2, RSBN1, RUNX1, RUNX2, RXRA, SAMD4A, SAR1A, SAV1, SCAMP1, SCD, SCML1, SCYL2, SDC2, SDHC, SEC14L1, SEMA3C, SEPSECS, SERINC3, SERPINE1, SETDB2, SHMT2, SHOX2, SIAH1, SIGLEC8, SKP2, SLAIN2, SLC11A1, SLC12A6, SLC15A4, SLC24A1, SLC25A27, SLC33A1, SLC48A1, SLC4A4, SLC4A7, SLC4A8, SLC8A1, SLC9B1, SLITRK6, SMAD3, SMARCA2, SMC1A, SMCHD1, SMCR8, SMUG1, SNX2, SNX5, SOS1, SOX17, SPACA6, SPAG11B, SPHK2, SQSTM1, SRPRB, SSR3, SSX2IP, ST3GAL2, STK10, STK40, SUFU, SUMO3, SYNPO2, SYNRG, SYPL1, TAB3, TAX1BP1, TBL1X, TBX10, TCF7L2, TCP11L1, TEAD1, TFAM, TFAP2C, TFDP2, TGFB2, TGOLN2, THBS1, THEMIS2, THSD7A, TLCD5, TLE1, TLE3, TM9SF3, TM9SF4, TMEM127, TMEM144, TMEM14B, TMEM182, TMEM245, TMEM40, TMEM43, TMEM67, TMOD3, TMPRSS3, TNFRSF10B, TNFRSF25, TNFSF11, TNPO1, TOR1AIP2, TOX4, TPD52, TRAF1, TRIM23, TRIO, TRIQK, TSC22D2, TSN, TSPAN3, TUBB1, TUSC2, TXNL4B, U2SURP, UBA5, UBE2A, UBE2F, UBE2G2, UBE2N, UBE3A, UBQLN1, UBR2, UBXN4, ULK2, URI1, USP2, UTP25, UTRN, VAMP2, VAMP4, VDR, VEGFA, VPS13D, VTA1, WAPL, WBP4, WDFY3, WDR17, WDR33, WWP2, YIPF6, YME1L1, YTHDC2, ZBTB44, ZC3H7B, ZDHHC2, ZFAND3, ZFAND5, ZFHX4, ZIK1, ZMYM4, ZMYND11, ZNF174, ZNF24, ZNF275, ZNF41, ZNF445, ZNF780B, ZNF783, ZNF839, ZNF92

Column: supp_gkt414_nar-00201-r-2013-File004.xlsx-Supplementary_Table_S5-Unnamed_1
Caption: Supplementary Data
Genes (280): ABCC3, ACSL3, ACVR1C, ADAMTS5, ADARB2, AGPAT5, AGPS, AHNAK, AJUBA, AKAP12, AKAP7, ALG10B, AMOTL1, ANKH, ANP32E, APP, AQP3, AQR, ARHGAP5, ARPP19, ASPH, ATG2B, ATG3, ATG5, ATP2B1, ATP2B4, ATP8B2, B3GLCT, BCLAF1, BDH2, BMPR2, BPTF, BRWD1, BTN3A3, C14orf132, C4orf46, CA5B, CAV1, CCBE1, CD109, CD36, CD44, CDC14A, CDC50A, CDKL1, CDKN2C, CFL2, CLOCK, CLSPN, CLU, COL12A1, COL3A1, COL4A4, COL5A1, COMMD2, CREB1, CUL2, CXXC5, CYLD, CYRIB, DBT, DCAF10, DCN, DCP2, DEPDC1, DIO2, DKK3, DNAJC15, DPY19L4, DSC3, DSEL, EEF2K, EFEMP1, EFHD2, ENAH, ENY2, EPB41L4A, EPPK1, ERO1B, ETS1, EXOC5, F2RL2, FBLN1, FBN1, FGF2, FYN, G3BP1, GBP1, GMFB, GOPC, GOSR1, GPER1, GPR180, GSE1, GSTCD, H2AZ2, H4C8, HAUS6, HELZ, HNMT, HNRNPDL, HNRNPH3, HNRNPUL2, HOOK1, IFT80, IPO8, IPO9, IQGAP3, IREB2, IRS1, JKAMP, KCTD12, KIAA1143, KLHL24, KPNA3, LANCL1, LEPR, LEPROTL1, LIFR, LMBR1, LPCAT2, LRP12, MACROH2A1, MAP1B, MAP2K6, MAPKAP1, MARCKS, MBNL3, MCAM, MDFIC, METTL9, MGAT2, MIB1, MKLN1, MOB3B, MPP7, MRC2, MTMR2, MYLK3, MYT1L, N4BP2, NAA50, NASP, NDFIP2, NEBL, NEGR1, NMT1, NPR3, NR3C1, NREP, NUCKS1, OSBPL8, PAFAH1B1, PAIP1, PALS1, PAPLN, PAPOLA, PAPOLG, PARP8, PBRM1, PCDH7, PCGF3, PCMTD1, PDCD6IP, PDS5B, PGM3, PGRMC2, PIEZO2, PIGM, PM20D2, PPM1A, PPP1CB, PPP1R2, PPP6C, PRKACB, PRKCB, PROM2, PROSER2, PRRG4, PRSS23, PTBP3, PTCH1, PTER, RAB22A, RAD54B, RANBP2, RAP2C, RARRES1, RBMS3, REEP5, RETREG2, RNF141, RPL22, RPRD1A, RPS6KA3, RPS6KB1, RRP15, RTN2, RUFY1, S1PR3, SAMD9, SCARA3, SCN1A, SEC24A, SEC63, SEMA5A, SEPHS1, SERBP1, SERP1, SETBP1, SGTB, SH3KBP1, SH3PXD2A, SIN3A, SLC16A7, SLC1A2, SLC4A7, SLC5A3, SLCO3A1, SLITRK6, SMAD9, SMC6, SMU1, SNCA, SNTB2, SNX13, SPART, SRD5A3, SREK1, SRI, STK17B, STRN, SUB1, SYTL5, TAGLN, TAP2, TCF4, TCF7, THBS1, TIA1, TIMP2, TLK2, TM7SF3, TMED10, TMEM64, TMEM67, TMEM70, TMTC1, TNS1, TOR1AIP2, TPM1, TPR, TRIM13, TRUB1, TSC22D1, TSHZ2, UBASH3B, UBE2I, UBE2L3, UBE2R2, USP13, VAPB, VGLL3, VTA1, WDFY1, WDR35, WDR36, WIPF1, WLS, WNT5A, YAP1, ZBTB24, ZBTB44, ZDHHC20, ZEB2, ZFX, ZMYM3, ZNF148, ZNF532, ZNF614
